Source: Rummagene, which extracts columns of genes from supplementary tables. Genes are given as human symbols even where the study used another organism, and not in the table's order.

Genes (13): APP, COX17, ATP7B, CCS, COMMD1, COX11, ATOX1, ATP7A, SCO2, SLC31A2, XIAP, SCO1, MCAT
Column: v1.xml-TABLE_1-Acronym

Paper: PMC2799992
